Paper: PMC13776796
Source: Rummagene, which extracts columns of genes from supplementary tables. Genes are given as human symbols even where the study used another organism, and not in the table's order.

Column: IID3-14-e70612-s012.xlsx-Sheet1-Table_S5_Gene_weight_values_of_the_feature_genes
Genes (24): WDFY3 CCL2 PRKAB1 PRKCD BNIP3L GAPDH ATG16L1 ITPR1 PPP1R15A MAP1LC3C CASP4 NRG2 NPC1 ARNT MAPK8 CCR2 ATG12 CASP1 ATG16L2 NFE2L2 TNFSF10 RUBCN ERO1A GABARAPL1

Column: IID3-14-e70612-s010.xlsx-Sheet1-Unnamed_14; IID3-14-e70612-s008.xlsx-Sheet1-Results_of_the_Steiger_Test_in_MR1_Analysis; IID3-14-e70612-s008.xlsx-Sheet1-Unnamed_3
Genes (11): PPP1R15A NFE2L2 GAPDH ERO1A NPC1 TNFSF10 ARNT BNIP3L ATG12 ATG16L2 ATG16L1
